Paper: PMC8960880
Gene lists read by software from the paper's tables and supplementary files (Rummagene). Names were converted to human gene symbols, whatever the organism studied; row order is not kept.

Column: 41598_2022_Article_9183.nxml--Gene
Caption: was used to evaluate the expression of other markers of phenotypic maturation of hFOB **1**  Oligonucleotide primers used for qPCR amplificationBGNCOL1A1DCNGAPDHOSXRUNX-2SPARC
Genes (5): BGN, COL1A1, DCN, GAPDH, SPARC
